Paper: PMC11370482 (part 6 of 10)
Gene lists read by software from the paper's tables and supplementary files (Rummagene). Names were converted to human gene symbols, whatever the organism studied; row order is not kept.

Column: media-2.xlsx-NBII-165_FP-Gene
Genes (2434): AAAS, AARS1, AARS2, AASS, AATF, ABCB1, ABCB6, ABCC1, ABCD3, ABCE1, ABCF1, ABCF2, ABHD10, ABI1, ABT1, ACAA1, ACAA2, ACACA, ACAD8, ACAD9, ACADM, ACADSB, ACADVL, ACAT1, ACAT2, ACBD3, ACIN1, ACLY, ACO2, ACOT1, ACOT7, ACOT8, ACOT9, ACOX1, ACP2, ACSF3, ACSL1, ACSL3, ACSL4, ACTB, ACTBL2, ACTC1, ACTG1, ACTL6A, ACTN1, ACTN4, ACTR1A, ACTR2, ACTR3, ACTR6, ADAR, ADD1, ADGRF5, ADNP, ADPGK, ADRM1, AFDN, AFG3L2, AGK, AGPS, AGTRAP, AHCY, AHCYL1, AHNAK, AHSA1, AIFM1, AIMP1, AIMP2, AIP, AK2, AK4, AKAP1, AKAP12, AKAP17A, AKAP8, AKAP8L, ALB, ALCAM, ALDH18A1, ALDH1B1, ALDH2, ALDH3A2, ALDH5A1, ALDH6A1, ALDH7A1, ALDOA, ALKBH5, ALOX12B, AMFR, AMOT, ANAPC1, ANAPC7, ANK3, ANKFY1, ANKLE2, ANLN, ANO10, ANO2, ANP32A, ANP32B, ANP32E, ANXA2, ANXA5, ANXA6, AP1AR, AP1B1, AP2A1, AP2A2, AP2B1, AP2M1, AP2S1, AP3D1, APEX1, APH1A, API5, APLP2, APMAP, APOL2, APOO, APOOL, APP, APRT, AQR, ARCN1, ARF1, ARFGAP1, ARFGAP2, ARFIP1, ARFRP1, ARG1, ARG2, ARGLU1, ARHGDIA, ARID1A, ARL15, ARL6IP1, ARL6IP4, ARL6IP5, ARL8B, ARLN, ARMC1, ARMC10, ARMCX3, ARPC1A, ARPC1B, ARPC2, ARPC3, ARPC4, ASAH1, ASH2L, ASNS, ATAD1, ATAD2, ATAD3A, ATAD3B, ATIC, ATL2, ATL3, ATP11C, ATP13A1, ATP1A1, ATP1A2, ATP1B1, ATP1B3, ATP2A2, ATP2B1, ATP2B4, ATP2C1, ATP5F1A, ATP5F1B, ATP5F1C, ATP5F1E, ATP5MF, ATP5MG, ATP5MK, ATP5PB, ATP5PD, ATP5PO, ATP6AP1, ATP6AP2, ATP6V0A1, ATP6V0A2, ATP6V0C, ATP6V0D1, ATP6V1A, ATP6V1B2, ATP6V1C1, ATP6V1E1, ATP6V1G1, ATP6V1H, ATPAF1, ATRX, AUH, AUP1, AURKAIP1, AURKB, B3GAT3, B4GALNT3, B4GALT1, B4GALT2, B4GAT1, BABAM2, BAG2, BAG5, BAG6, BAK1, BANF1, BAX, BAZ1A, BAZ1B, BBS4, BCAP31, BCAS2, BCAT2, BCKDHA, BCKDHB, BCKDK, BCL7A, BCLAF1, BCS1L, BDH1, BEND7, BLMH, BLTP3B, BMS1, BNIP1, BOP1, BPHL, BPNT2, BPTF, BRD2, BRD3, BRD4, BRD7, BRD8, BRI3BP, BRIX1, BSDC1, BSG, BUB3, BUD31, BYSL, BZW2, C1QBP, C1orf35, C5orf15, C8orf82, CA2, CACNG6, CACTIN, CACYBP, CAD, CADM1, CALR, CALR3, CALU, CAMLG, CAND1, CANX, CAP1, CAPRIN1, CAPZA1, CAPZA2, CAPZB, CASP14, CASP2, CAT, CBLN4, CBX1, CBX3, CBX5, CCAR1, CCAR2, CCDC124, CCDC126, CCDC192, CCDC22, CCDC47, CCDC51, CCDC71, CCNB1, CCNL1, CCNT1, CCT2, CCT3, CCT4, CCT5, CCT6A, CCT7, CCT8, CD151, CD2BP2, CD320, CD47, CD63, CD81, CD9, CD99, CDC37, CDC40, CDC42, CDC50B, CDC5L, CDC73, CDCA7L, CDH2, CDIPT, CDK1, CDK11B, CDK12, CDK2, CDKAL1, CDKN2A, CDS2, CEBPZ, CEBPZOS, CELF1, CELF2, CENPV, CEPT1, CERS1, CERS2, CERS5, CERS6, CFAP251, CFL1, CFL2, CGGBP1, CHAF1A, CHAF1B, CHAMP1, CHCHD3, CHD1, CHD3, CHD4, CHDH, CHERP, CHORDC1, CHPT1, CHRAC1, CHST12, CHST14, CHST3, CIRSR, CISD1, CISD2, CIZ1, CKAP4, CKAP5, CKB, CKMT1A, CLCN3, CLCN5, CLDN12, CLGN, CLIC1, CLINT1, CLNS1A, CLPB, CLPP, CLPTM1, CLPTM1L, CLPX, CLTA, CLTC, CLUH, CMAS, CMC1, CMSS1, CMTM3, CMTM6, CNBP, CNIH4, CNP, CNPY2, COG3, COIL, COLGALT1, COMT, COPA, COPB1, COPB2, COPE, COPG1, COPG2, COPS3, COPS4, COPZ1, COQ3, COQ6, COQ7, COQ8A, CORO1B, CORO1C, COX15, COX20, COX4I1, COX5A, COX5B, COX6A1, COX7C, COXFA4, CPD, CPOX, CPSF1, CPSF2, CPSF3, CPSF4, CPSF6, CPSF7, CPT2, CPVL, CRELD1, CRNKL1, CRTAP, CRYZ, CS, CSDE1, CSE1L, CSNK2A1, CSNK2A2, CSNK2B, CSTF1, CSTF2, CSTF3, CTBP1, CTBP2, CTCF, CTNNA1, CTNNB1, CTNNBL1, CTNND1, CTPS1, CTR9, CTSA, CTSC, CTSD, CTTN, CUL1, CUL4B, CUX1, CWC15, CWC22, CWC27, CXADR, CYB561D2, CYB5R3, CYC1, CYCS, CYFIP2, CYP51A1, DAD1, DAGLB, DAP3, DARS1, DARS2, DAXX, DAZAP1, DBN1, DBT, DCAF7, DCAKD, DCD, DCSTAMP, DCXR, DDB1, DDOST, DDX1, DDX10, DDX17, DDX18, DDX20, DDX21, DDX23, DDX24, DDX27, DDX39A, DDX39B, DDX3X, DDX41, DDX42, DDX46, DDX47, DDX5, DDX50, DDX51, DDX52, DDX54, DDX56, DDX6, DECR1, DEGS1, DEK, DERL1, DERL2, DHCR24, DHCR7, DHRS4, DHRS7, DHRS7B, DHX15, DHX16, DHX30, DHX33, DHX36, DHX37, DHX38, DHX40, DHX8, DHX9, DIDO1, DIMT1, DIS3, DKC1, DLAT, DLD, DLST, DMAC1, DNAH7, DNAJA1, DNAJA2, DNAJA3, DNAJC1, DNAJC10, DNAJC11, DNAJC13, DNAJC3, DNAJC5, DNAJC7, DNASE2, DNMT1, DNPH1, DNTTIP2, DOLPP1, DPF2, DPH7, DPM1, DRG1, DSC1, DSC3, DSG1, DSG2, DSP, DTNB, DUT, DYNC1H1, DYNLL1, DYRK1B, EARS2, EBNA1BP2, EBP, ECE1, ECH1, ECHDC1, ECHS1, ECI1, ECI2, ECSIT, EDC4, EEA1, EEF1A1, EEF1A2, EEF1B2, EEF1D, EEF1G, EEF2, EFCAB14, EFCAB5, EFTUD2, EHMT2, EI24, EIF1AY, EIF2A, EIF2AK2, EIF2S1, EIF2S2, EIF2S3, EIF3A, EIF3B, EIF3CL, EIF3D, EIF3E, EIF3F, EIF3G, EIF3H, EIF3I, EIF3J, EIF3K, EIF3L, EIF3M, EIF4A1, EIF4A3, EIF4B, EIF4E, EIF4G1, EIF4G2, EIF4H, EIF5, EIF5A, EIF5B, EIF6, ELAC2, ELAVL1, ELOVL1, ELOVL5, EMB, EMC1, EMC10, EMC4, EMC6, EMC7, EMC8, EMD, EMG1, ENAH, ENDOD1, ENDOG, ENO1, ENO3, ENPP1, ENPP7, ENTPD7, ENTPD8, EPB41L2, EPB41L3, EPHX1, EPRS1, ERAL1, ERGIC1, ERH, ERLIN2, ERMP1, ERO1A, ERP29, ERP44, ESD, ESF1, ESYT1, ETF1, ETFA, ETFB, ETFDH, ETHE1, EWSR1, EXOC5, EXOSC10, EXOSC2, EXOSC3, EXOSC4, EXOSC5, EXOSC6, EXOSC7, EXOSC8, EXOSC9, EZH2, EZR, FABP5, FAF2, FAHD1, FAM114A2, FAM120A, FAM162A, FAM170A, FAM177A1, FAM234A, FAM3A, FAM3C, FAM8A1, FARSA, FARSB, FASN, FASTKD2, FASTKD4, FASTKD5, FAT4, FBL, FCF1, FDFT1, FDXR, FECH, FH, FIBP, FIP1L1, FITM2, FKBP10, FKBP14, FKBP4, FKBP8, FLAD1, FLG2, FLNA, FLNB, FLOT1, FLOT2, FLVCR1, FMR1, FNBP4, FOXRED1, FRG1, FSTL5, FTH1, FTSJ3, FUBP1, FUBP3, FUCA2, FUS, FXR1, G3BP1, G3BP2, G6PC3, GAA, GADD45GIP1, GALNT1, GALNT2, GALNT4, GALNT7, GANAB, GAPDH, GAR1, GART, GAS1, GATAD2A, GBA1, GCC1, GCC2, GCDH, GCN1, GCSH, GDE1, GDI2, GEMIN5, GET3, GFM1, GFM2, GGCX, GGH, GHITM, GIGYF2, GJA1, GLA, GLDC, GLG1, GLMP, GLO1, GLRX5, GLS, GLUD1, GLYR1, GM2A, GNA11, GNAI1, GNAI2, GNAI3, GNAQ, GNAS, GNB1, GNB2, GNB4, GNG12, GNL2, GNL3, GNPAT, GNS, GOLGA2, GOLGA4, GOLGA5, GOLGA7, GOLGB1, GOLIM4, GOLPH3, GOLT1B, GOPC, GORASP2, GOSR1, GOSR2, GOT2, GPAA1, GPAT4, GPATCH8, GPD2, GPHRA, GPI, GPKOW, GPM6B, GPR107, GPR108, GPRC5B, GPT2, GPX1, GPX8, GRHL3, GRHPR, GRN, GRPEL1, GRPEL2, GRSF1, GRWD1, GSAP, GSR, GSTK1, GSTP1, GTF2I, GTF2IRD2B, GTF3C1, GTF3C3, GTF3C4, GTF3C5, GTPBP3, GTPBP4, GTPBP8, GUF1, H1-0, H1-10, H1-2, H1-4, H2AC11, H2AC4, H2AX, H2AZ1, H2BC12, H2BC26, H2BC5, H3-3A, H3C1, H4C1, HACD3, HACL1, HACL2, HADH, HADHA, HADHB, HARS1, HCCS, HCFC1, HDAC1, HDAC2, HDGFL2, HDHD3, HDHD5, HDLBP, HEATR1, HELLS, HEXA, HEXB, HEXIM1, HGS, HIBADH, HIBCH, HIGD1A, HIGD2A, HINT1, HINT2, HIP1, HK1, HK2, HLA-B, HLA-C, HM13, HMGB1, HMOX1, HMOX2, HNRNPA0, HNRNPA1, HNRNPA2B1, HNRNPA3, HNRNPAB, HNRNPC, HNRNPD, HNRNPDL, HNRNPF, HNRNPH1, HNRNPH2, HNRNPH3, HNRNPK, HNRNPL, HNRNPLL, HNRNPM, HNRNPR, HNRNPU, HNRNPUL1, HNRNPUL2, HOOK1, HP1BP3, HPRT1, HRAS, HRNR, HS2ST1, HSCB, HSD17B10, HSD17B11, HSD17B12, HSD17B4, HSDL1, HSDL2, HSP90AA1, HSP90AB1, HSP90B1, HSPA13, HSPA1A, HSPA1L, HSPA4, HSPA4L, HSPA5, HSPA8, HSPA9, HSPB1, HSPD1, HSPE1, HSPH1, HTATSF1, HYOU1, IARS1, IARS2, IBA57, ICMT, IDH2, IDH3A, IDH3B, IDH3G, IER3IP1, IGF2BP1, IGF2BP2, IGF2BP3, IGF2R, IK, ILF2, ILF3, IMMT, IMP3, IMP4, IMPDH2, INA, INCENP, INTS3, IPO4, IPO5, IPO7, IQGAP1, IRS4, ISG20L2, ISOC2, ITGAV, ITGB1, ITM2C, IWS1, JAGN1, JUP, KARS1, KCTD12, KDELR1, KDELR3, KDM1A, KDM4D, KDSR, KHDRBS1, KHSRP, KIAA2013, KIF20A, KIF20B, KIF22, KIF5B, KLK11, KLK14, KPLCE, KPNA1, KPNA2, KPNA3, KPNA4, KPNB1, KPRP, KRR1, KRT1, KRT10, KRT14, KRT16, KRT2, KRT3, KRT33B, KRT5, KRT6B, KRT6C, KRT71, KRT73, KRT74, KRT77, KRT78, KRT9, KTN1, L2HGDH, LAMP1, LAMP2, LAMTOR1, LAP3, LAPTM4A, LAPTM4B, LARP1, LARP4, LARP7, LARS1, LARS2, LAS1L, LBR, LCLAT1, LCP1, LDAH, LDHA, LDHB, LEMD2, LETM1, LIG3, LIPA, LITAF, LLPH, LMAN1, LMAN2, LMBR1, LMBRD1, LMBRD2, LMNA, LMNB1, LMNB2, LNPK, LOC102724594, LONP1, LPCAT1, LPCAT3, LRPPRC, LRRC10B, LRRC47, LRRC59, LRWD1, LSG1, LSM4, LSM7, LSS, LUC7L, LUC7L2, LUC7L3, LYAR, LYRM7, LYSMD3, LYZ, M6PR, MACROD1, MACROH2A1, MACROH2A2, MAD1L1, MAGOH, MAK16, MAN1A1, MAN1B1, MAN2A1, MAN2B1, MAP2K2, MAP4, MAPRE1, MARCKS, MARCKSL1, MARS2, MAT2A, MAT2B, MATR3, MAVS, MBD3, MBLAC2, MBNL2, MBOAT7, MBTPS2, MCAT, MCCC1, MCCC2, MCM2, MCM3, MCM4, MCM5, MCM6, MCM7, MDC1, MDH1, MDH2, MDN1, ME2, MECR, MED24, MED25, MED4, MEPCE, MESD, METAP2, MFF, MFN1, MFSD8, MGAT1, MGAT2, MGME1, MGST2, MGST3, MIA2, MIA3, MICOS13, MICU2, MIF, MINPP1, MIPEP, MIS18A, MKI67, MLEC, MMAB, MMGT1, MMUT, MOGS, MPC2, MPDU1, MPG, MPHOSPH10, MPHOSPH6, MPP1, MPP2, MPST, MPV17, MPV17L2, MRC2, MRE11, MRGBP, MRM3, MRPL10, MRPL11, MRPL12, MRPL13, MRPL14, MRPL15, MRPL16, MRPL17, MRPL19, MRPL2, MRPL20, MRPL21, MRPL22, MRPL24, MRPL27, MRPL28, MRPL3, MRPL34, MRPL35, MRPL37, MRPL38, MRPL39, MRPL4, MRPL43, MRPL44, MRPL45, MRPL46, MRPL47, MRPL48, MRPL50, MRPL53, MRPL58, MRPS11, MRPS14, MRPS16, MRPS17, MRPS18B, MRPS18C, MRPS2, MRPS21, MRPS22, MRPS23, MRPS24, MRPS25, MRPS27, MRPS28, MRPS30, MRPS31, MRPS34, MRPS35, MRPS5, MRPS7, MRPS9, MRTO4, MSH2, MSMO1, MSN, MTA2, MTA3, MTAP, MTCH1, MTCH2, MTDH, MTFP1, MTHFD1, MTHFD1L, MTHFD2, MTPAP, MTREX, MTX1, MTX2, MYADM, MYBBP1A, MYDGF, MYEF2, MYH1, MYH10, MYH9, MYL12B, MYL6, MYO1B, MYO1C, MYOM2, NAA15, NAAA, NABP2, NADK2, NAGLU, NAP1L1, NAPA, NARS1, NASP, NAT10, NAXE, NBN, NCAPD2, NCBP1, NCBP2, NCBP3, NCEH1, NCLN, NCOA5, NCSTN, NDC1, NDFIP1, NDFIP2, NDST1, NDUFA10, NDUFA11, NDUFA13, NDUFA5, NDUFA8, NDUFA9, NDUFAF3, NDUFAF4, NDUFB1, NDUFB10, NDUFB11, NDUFB3, NDUFB4, NDUFB5, NDUFB8, NDUFB9, NDUFC2, NDUFS1, NDUFS2, NDUFS3, NDUFS6, NDUFS7, NDUFS8, NDUFV1, NEDD8, NEFM, NENF, NFS1, NHERF2, NHP2, NIFK, NIP7, NIPA2, NIPSNAP1, NIPSNAP2, NKAP, NKRF, NKTR, NME1, NME2, NME6, NNT, NOC2L, NOC3L, NOC4L, NOL10, NOL11, NOL6, NOL7, NOL8, NOL9, NOLC1, NOM1, NOMO3, NONO, NOP10, NOP14, NOP16, NOP2, NOP53, NOP56, NOP58, NPC1, NPDC1, NPEPPS, NPLOC4, NPM1, NPM3, NPTN, NRAS, NRM, NSA2, NSDHL, NSF, NSMCE4A, NSRP1, NSUN2, NSUN5, NT5C3A, NT5DC2, NTMT1, NTPCR, NUCB1, NUCB2, NUCLEOLIN, NUDT19, NUDT21, NUMA1, NUP107, NUP133, NUP153, NUP155, NUP160, NUP188, NUP205, NUP214, NUP35, NUP37, NUP43, NUP50, NUP62, NUP85, NUP88, NUP93, NUP98, NVL, NXF1, OAT, OCIAD1, ODF2, OGDH, OGT, OLA1, OPA1, OPA3, ORMDL2, OSBP, OSGEP, OSTC, OXCT1, P3H1, P4HA1, P4HB, PA2G4, PABPC1, PABPC4, PABPN1, PACSIN3, PAF1, PAICS, PAM16, PARK7, PARL, PARN, PARP1, PAXIP1, PBRM1, PC, PCBP1, PCBP2, PCCA, PCID2, PCK2, PCNA, PCNX1, PCYOX1, PCYOX1L, PDCD11, PDCD2L, PDCD6IP, PDE12, PDF, PDHA1, PDHB, PDHX, PDIA3, PDIA4, PDIA5, PDIA6, PDS5A, PDSS1, PELO, PES1, PEX16, PFAS, PFN1, PGAM1, PGAM5, PGD, PGK1, PGRMC1, PGRMC2, PHB1, PHB2, PHF10, PHF14, PHF3, PHF5A, PHF6, PHGDH, PHIP, PHPT1, PHRF1, PI4K2A, PICALM, PIGG, PIGK, PIGM, PIGU, PIP, PIP4P1, PISD, PITPNB, PITRM1, PKM, PKN2, PKP1, PKP2, PLBD2, PLD3, PLEC, PLIN2, PLIN3, PLK1, PLOD1, PLOD3, PLP2, PLRG1, PLS3, PLSCR1, PML, PMPCA, PMPCB, PNISR, PNKD, PNKP, PNMA6A, PNN, PNO1, PNPT1, PODXL, POF1B, POGLUT3, POGZ, POLDIP2, POLDIP3, POLE3, POLR1A, POLR1B, POLR1C, POLR1F, POLR1G, POLR2B, POLR2C, POLR2E, POLR2I, POLR3A, POLRMT, PON2, POP1, POTEE, POTEI, POTEJ, PPA1, PPA2, PPAN, PPIA, PPIB, PPIE, PPIF, PPIG, PPIH, PPIL1, PPIL2, PPIL3, PPIL4, PPM1G, PPP1CA, PPP1CB, PPP1CC, PPP1R10, PPP1R8, PPP2CA, PPP2R1A, PPP5C, PPT1, PPWD1, PQBP1, PRAF2, PRCP, PRDX1, PRDX2, PRDX3, PRDX4, PRDX5, PRDX6, PREB, PRELID1, PRKACA, PRKAR2A, PRKCSH, PRKDC, PRMT1, PRMT5, PRP4K, PRPF19, PRPF3, PRPF31, PRPF38A, PRPF38B, PRPF4, PRPF40A, PRPF6, PRPF8, PRPS2, PRR3, PRRC1, PRSS1, PRSS3, PRXL2A, PSAP, PSAT1, PSEN1, PSIP1, PSMA1, PSMA2, PSMA3, PSMA6, PSMA7, PSMB1, PSMB2, PSMB3, PSMB5, PSMC1, PSMC2, PSMC3, PSMC4, PSMC5, PSMD1, PSMD11, PSMD12, PSMD13, PSMD14, PSMD2, PSMD3, PSMD4, PSMD6, PSMD7, PSMD8, PSME3, PSPC1, PTBP1, PTCD1, PTCD3, PTDSS1, PTGES2, PTGES3, PTGR3, PTK7, PTP4A2, PTPN1, PTPN11, PTRH2, PTTG1IP, PUF60, PUM1, PUM3, PUS1, PWP1, PWP2, PXMP2, PXMP4, PYCR1, PYCR2, PYGL, QKI, QRSL1, QSOX2, RAB10, RAB11B, RAB11FIP1, RAB13, RAB14, RAB18, RAB1A, RAB1B, RAB21, RAB23, RAB2A, RAB35, RAB5A, RAB5B, RAB5C, RAB6A, RAB7A, RAB8A, RAB8B, RAB9A, RABAC1, RAC1, RAC3, RACK1, RAD21, RAD50, RAE1, RAI14, RALA, RALY, RAN, RANBP1, RANBP2, RANGAP1, RAP1A, RAP1B, RAP2C, RARS1, RARS2, RBBP4, RBBP5, RBBP6, RBBP7, RBM10, RBM12B, RBM14, RBM15, RBM15B, RBM17, RBM19, RBM22, RBM25, RBM26, RBM27, RBM28, RBM3, RBM34, RBM39, RBM4, RBM45, RBM5, RBM6, RBM8A, RBMX, RBMX2, RCC1, RCC1L, RCC2, RCE1, RCL1, RCN1, RCN2, RCOR1, RDH11, RDH14, RDX, RECQL5, REEP2, REEP3, REEP4, REEP5, REEP6, RER1, RETREG2, RETREG3, RETSAT, REXO4, RFC1, RFC2, RFC3, RFC4, RFC5, RFT1, RFX1, RHBDD2, RHOA, RHOB, RHOG, RHOT2, RIF1, RING1, RIOX2, RMDN1, RMDN3, RNASE1, RNF121, RNF126, RNF13, RNF2, RNF40, RNH1, RNMT, RNPS1, RO60, RPA1, RPA2, RPF1, RPF2, RPL10, RPL10A, RPL11, RPL12, RPL13, RPL13A, RPL14, RPL15, RPL17, RPL18, RPL18A, RPL19, RPL21, RPL22, RPL23, RPL23A, RPL24, RPL26, RPL27, RPL27A, RPL28, RPL29, RPL3, RPL30, RPL31, RPL32, RPL34, RPL35, RPL35A, RPL36, RPL36AL, RPL37, RPL37A, RPL38, RPL39, RPL4, RPL5, RPL6, RPL7, RPL7A, RPL8, RPL9, RPLP0, RPLP1, RPLP2, RPN1, RPN2, RPP14, RPP30, RPRD1A, RPRD1B, RPRD2, RPS10, RPS11, RPS12, RPS13, RPS14, RPS15, RPS15A, RPS16, RPS17, RPS18, RPS2, RPS20, RPS23, RPS24, RPS25, RPS26, RPS27, RPS27A, RPS28, RPS29, RPS3, RPS3A, RPS4X, RPS5, RPS6, RPS7, RPS8, RPS9, RPSA, RRAS2, RRBP1, RRP1, RRP12, RRP15, RRP1B, RRP8, RRP9, RRS1, RSBN1L, RSF1, RSL1D1, RSL24D1, RSRC1, RSRC2, RTCB, RTN3, RTN4, RTN4IP1, RTRAF, RUSF1, RUVBL1, RUVBL2, S100A11, S100A7, S100A9, S1PR2, SACM1L, SAFB, SAFB2, SAMM50, SAR1A, SAR1B, SARNP, SARS2, SART1, SATB2, SAYSD1, SC5D, SCAF1, SCAF11, SCAF4, SCAF8, SCAMP1, SCAMP2, SCAMP3, SCAMP4, SCARB1, SCARB2, SCCPDH, SCD, SCFD1, SCML2, SCO1, SCO2, SCP2, SCRIB, SDHA, SDHB, SDHD, SDR39U1, SEC11A, SEC13, SEC22A, SEC23A, SEC23IP, SEC24B, SEC24C, SEC31A, SEC61A1, SEC61B, SEC61G, SEC62, SEC63, SEH1L, SEL1L, SELENOI, SELENOK, SENP3, SERBP1, SERINC1, SERPINB12, SERPINB3, SERPINH1, SET, SETD1A, SF1, SF3A1, SF3A2, SF3A3, SF3B1, SF3B2, SF3B3, SF3B4, SF3B5, SF3B6, SFPQ, SFSWAP, SFT2D1, SFT2D3, SFXN1, SFXN2, SFXN4, SGPL1, SH3GLB1, SHMT2, SHOC2, SHPRH, SIGMAR1, SIN3A, SLC11A2, SLC12A2, SLC12A9, SLC15A4, SLC16A1, SLC16A10, SLC17A5, SLC18B1, SLC19A1, SLC1A1, SLC1A3, SLC1A5, SLC20A2, SLC25A1, SLC25A10, SLC25A11, SLC25A12, SLC25A13, SLC25A14, SLC25A15, SLC25A17, SLC25A20, SLC25A22, SLC25A24, SLC25A3, SLC25A32, SLC25A4, SLC25A5, SLC25A6, SLC27A4, SLC29A1, SLC29A3, SLC2A1, SLC2A10, SLC2A6, SLC2A8, SLC30A1, SLC30A4, SLC30A5, SLC30A7, SLC30A9, SLC31A1, SLC33A1, SLC35B2, SLC35E1, SLC35F1, SLC35F2, SLC35F6, SLC37A3, SLC38A12, SLC38A2, SLC38A7, SLC38A9, SLC39A1, SLC39A10, SLC39A14, SLC39A3, SLC39A8, SLC3A2, SLC43A1, SLC44A1, SLC49A4, SLC4A2, SLC4A7, SLC52A2, SLC5A6, SLC60A2, SLC61A1, SLC6A15, SLC71A1, SLC71A2, SLC75A1, SLC7A1, SLC7A2, SLC7A5, SLC9A6, SLC9A8, SLIRP, SLTM, SLU7, SMARCA1, SMARCA4, SMARCA5, SMARCAD1, SMARCB1, SMARCC1, SMARCC2, SMARCD2, SMARCE1, SMC1A, SMC2, SMC3, SMC4, SMC6, SMCHD1, SMN1, SMNDC1, SMU1, SNAP23, SND1, SNIP1, SNRNP200, SNRNP40, SNRNP48, SNRNP70, SNRPA1, SNRPB, SNRPB2, SNRPC, SNRPD1, SNRPD2, SNRPD3, SNRPE, SNRPF, SNRPG, SNTB2, SNU13, SNW1, SNX27, SNX3, SNX5, SNX6, SOAT1, SOD2, SON, SORD, SPCS2, SPEN, SPG21, SPNS1, SPOP, SPOUT1, SPPL2A, SPTA1, SPTAN1, SPTBN1, SPTBN2, SPTLC1, SPTLC2, SQLE, SRBD1, SRCAP, SREK1, SRM, SRP14, SRP54, SRP68, SRP72, SRP9, SRPK1, SRPRA, SRPRB, SRRM1, SRRM2, SRRT, SRSF1, SRSF10, SRSF11, SRSF12, SRSF2, SRSF3, SRSF4, SRSF5, SRSF6, SRSF7, SRSF8, SRSF9, SSB, SSBP1, SSR1, SSR3, SSR4, SSRP1, ST13, ST3GAL4, STAG2, STARD3, STARD3NL, STARD7, STEAP3, STIM1, STIP1, STK25, STOM, STOML2, STRAP, STRBP, STRN, STT3A, STT3B, STUB1, STX10, STX12, STX16, STX18, STX4, STX5, STX6, STX7, STX8, STXBP3, SUCLA2, SUCLG1, SUCLG2, SUGP2, SUMO1, SUMO3, SUPT16H, SUPT5H, SUPT6H, SUPV3L1, SURF4, SURF6, SUV39H1, SUZ12, SV2A, SYAP1, SYMPK, SYNCRIP, SYNGR1, SYNGR2, SYP, SYPL2, SYS1, SZT2, TACO1, TAF15, TAF5, TAGLN2, TAMM41, TARDBP, TARS1, TARS2, TASOR, TBC1D15, TBL2, TBL3, TCERG1, TCOF1, TCP1, TDRKH, TECR, TEX10, TFAM, TFB1M, TFB2M, TFCP2, TFIP11, TFRC, TGM1, TGM3, THEM6, THNSL1, THOC1, THOC2, THOC3, THOC5, THOC6, THRAP3, TIA1, TIAL1, TIMCC, TIMM17A, TIMM17B, TIMM22, TIMM23, TIMM44, TIMM50, TIMMDC1, TIPE3, TJP1, TKT, TLCD1, TLN1, TM2D2, TM7SF2, TM9SF1, TM9SF2, TM9SF3, TM9SF4, TMBIM6, TMED1, TMED10, TMED2, TMED3, TMED4, TMED7, TMED9, TMEM106B, TMEM106C, TMEM109, TMEM115, TMEM123, TMEM126A, TMEM160, TMEM165, TMEM167A, TMEM168, TMEM177, TMEM179B, TMEM184C, TMEM192, TMEM205, TMEM245, TMEM259, TMEM263, TMEM268, TMEM33, TMEM38B, TMEM41A, TMEM43, TMEM59, TMEM65, TMEM87A, TMEM9, TMEM97, TMF1, TMPO, TMPPE, TMT1A, TMTC3, TMUB2, TMX1, TMX2, TMX3, TNFRSF10B, TNPO1, TNPO3, TOE1, TOMM20, TOMM22, TOMM40, TOMM70, TOP1, TOP2A, TOP2B, TOP3A, TOR1AIP1, TOR1AIP2, TOX4, TP53, TP53BP1, TPBG, TPD52, TPD52L2, TPI1, TPM3, TPP1, TPR, TPX2, TRA2A, TRA2B, TRABD, TRAM1, TRAP1, TRIM24, TRIM28, TRIP12, TRMT10C, TRMT112, TRMT1L, TRMT61A, TRRAP, TSFM, TSLIG3A, TSNAXIP1, TSPAN13, TSPAN3, TSPAN6, TSPAN7, TSPO, TSPYL1, TSR1, TST, TTF2, TTN, TTYH2, TTYH3, TUBA1B, TUBA1C, TUBB, TUBB2B, TUBB4A, TUBB4B, TUBG1, TVP23C, TWNK, TXN, TXNDC12, TXNDC5, TXNRD1, TXNRD2, U2AF2, U2SURP, UBA2, UBAC2, UBE2L3, UBE4A, UBIAD1, UBP1, UBQLN4, UBTF, UBXN4, UCHL5, UFD1, UFL1, UGGT1, UGT8, UHRF1, UNC45A, UNC50, UPF1, UPK1A, UQCC5, UQCC6, UQCR10, UQCRC1, UQCRC2, UQCRFS1, UQCRH, UQCRQ, UROD, USO1, USP10, USP39, USP5, USP7, UTP14A, UTP15, UTP18, UTP20, UTP25, UTP3, UTP4, UTP6, UTRN, VAMP2, VAMP3, VAMP7, VANGL1, VANGL2, VAPA, VAPB, VARS1, VAT1, VCL, VCP, VDAC1, VDAC2, VDAC3, VIM, VIRMA, VKORC1, VKORC1L1, VMA12, VMP1, VPS26A, VPS35, VPS72, VRK1, VTA1, VTI1A, VTI1B, WARS2, WDR12, WDR18, WDR3, WDR36, WDR43, WDR46, WDR5, WDR74, WDR75, WDR77, WDR82, WFS1, WIZ, WLS, WNK4, WRAP53, WTAP, XAB2, XPO1, XPO4, XPO5, XRCC1, XRCC5, XRCC6, XRN2, YARS2, YBX1, YBX3, YES1, YIF1A, YIF1B, YIPF2, YIPF3, YIPF4, YIPF6, YLPM1, YME1L1, YTHDC1, YTHDF2, YWHAB, YWHAE, YWHAH, YWHAQ, YWHAZ, ZC3H11A, ZC3H13, ZC3H14, ZC3H15, ZC3H4, ZC3H8, ZC3HAV1, ZC3HC1, ZCCHC17, ZDHHC12, ZDHHC20, ZDHHC3, ZDHHC9, ZFPL1, ZFR, ZFYVE16, ZMPSTE24, ZMYM3, ZMYM4, ZMYND8, ZNF207, ZNF326, ZNF638, ZNF687, ZNFX1, ZRANB2, ZW10
